Paper: PMC4349164
Gene lists read by software from the paper's tables and supplementary files (Rummagene). Names were converted to human gene symbols, whatever the organism studied; row order is not kept.

Column: cvv025.nxml--Gene
Caption: **2**  Genes associated with DCMsTTNMYH7LMNASCN5ATNNI3LDB3PLNTNNT2TNNC1TAZCSRP3DESACTN2ANKRD1ABCC9TPM1DMDVCLEMDMYOZ1MYBPC3BAG3LAMP2EYA4TMPOPSEN1PSEN2SGCD
Genes (27): ACTN2 DES SGCD VCL MYH7 CSRP3 PSEN1 PSEN2 EYA4 ABCC9 ANKRD1 TNNT2 TPM1 TNNC1 LMNA TMPO MYOZ1 LDB3 MYBPC3 TNNI3 PLN TTN BAG3 LAMP2 EMD DMD SCN5A
